Paper: PMC4638288
Source: Rummagene, which extracts columns of genes from supplementary tables. Genes are given as human symbols even where the study used another organism, and not in the table's order.

Column: jvms-77-1227.nxml--Unnamed_0
Caption: canine CD3 antibody and FITC-anti canine CD4/RPE-anti canine CD8 antibody (AbD serotec, Oxford, U.K.) (**Table 1**)  Sequences of primer pairs used for real-time RT PCRGAPDHIL2IL4IL6IL10IL12p35IL12p40IFNγTGFβ
Genes (5): GAPDH, IL10, IL2, IL4, IL6
